Source: Rummagene, which extracts columns of genes from supplementary tables. Genes are given as human symbols even where the study used another organism, and not in the table's order.

Genes (23): ABCA7, APOE, BIN1, CASS4, CD2AP, CD33, CELF1, CLU, CR1, EPHA1, FERMT2, HBEGF, INPP5D, KANSL1, MEF2C, NME8, PICALM, PTK2B, SLC24A4, SORL1, TSPOAP1, USP6NL, ZCWPW1
Column: 13195_2018_349_MOESM1_ESM.docx-1-Unnamed_4
Caption: GWAS of NP, NFT, and CAA [6]. These results were derived from meta-analyses of **1**  Sample characteristics. Table S2. Association P values of Alzheimer disease loci previously established by GWAS in univariate and pleiotropy association tests of neuropathological features. Table S3. Association of cis-eQTL for HDAC9 in the Mayo Clinic brain expression genome-wide association study (eGWAS). rs79524815 was not available in the Mayo Clinic brain eGWAS, so proxy SNPs that are in LD (D′ > 0.90) with rs79524815 were used for the eQTL test with HDAC9 expression. Table S4. Association of expression of SNPs for TRAPPC12-AS1 and ADI1 with neuropathological traits and gene expression in the GTEx portal database. Table S5. Association results from the trivariate pleiotropy model of neuritic plaque (NP), neurofibrillary tangles (NFT), and cerebral amyloid angiopathy (CAA) for study-wide significant SNPs in the bivariate pleiotropy model. Table S6. Results of differential gene expression analysis by brain region among AD cases and controls for AD loci previously established by GWAS in RNA-Seq and microarray analysis. Figure S1. Quantile-quantile plots of observed (y-axis) vs. expected (x-axis) P values of all SNPs (black dots) and after excluding SNPs in APOE region (blue dots) for the pleiotropy analysis of (a) NP and NFT, (b) NP and CAA, and (c) NFT and CAA using the O’Brien method [10]. Figure S2. Manhattan plots showing genome-wide pleiotropy analyses of (a) NP and NFT, (b) NP and CAA, and (c) NFT and CAA using the O’Brien method [10]. Red dashed line represents the genome-wide significance threshold of P < 5.0 × 10−−8. Loci achieving genome-wide significance are highlighted in red, and known AD genes that attained at least a moderate significance level (P < 10−−4) are highlighted in gold. Figure S3. Regional association plots of genes, including TRAPPC12, TRAPPC12-AS1, and ADI1, on chromosome 2 from the joint model of NFT and CAA. Figure S4. Genome-wide trivariate pleiotropy analysis of NP, NFT, and CAA. (a) Quantile-quantile plot. (b) Manhattan plot. (DOCX 1028 kb)

Genes (26): ABCA7, APOE, BIN1, CASS4, CD2AP, CD33, CELF1, CLU, CR1, EPHA1, FERMT2, HBEGF, HLA-DRB1, HLA-DRB5, INPP5D, MAPT, MEF2C, MS4A6A, NME8, PICALM, PTK2B, SLC24A4, SORL1, TSPOAP1, USP6NL, ZCWPW1
Column: 13195_2018_349_MOESM1_ESM.docx-5-Unnamed_0

Paper: PMC5819208
